Paper: PMC11331715
Gene lists read by software from the paper's tables and supplementary files (Rummagene). Names were converted to human gene symbols, whatever the organism studied; row order is not kept.

Column: BLOODA_ADV-2023-011260-mmc1.pdf-5-Supplementary_Table_1_Primer_sequences
Genes (13): GAPDH, PHGDH, RAVER2, NECAB3, PHF10, EZH2, DLST, MAP3K7, IL17RC, CEP43, ABCB7, TMEM14C, ZDHHC16

Column: BLOODA_ADV-2023-011260-mmc1.pdf-7-Supplementary_Table_3_Top_hit_junctions_with_specificity_for_K700E_vs_WT_and_E592K_vs_WT; BLOODA_ADV-2023-011260-mmc1.pdf-8-Supplementary_Table_3_Top_hit_junctions_with_specificity_for_K700E_vs_WT_and_E592K_vs_WT
Genes (49): TMEM14C, RAVER2, RAC1, UBN2, ORAI2, CPSF4, RAB4B, CAPRIN2, BRD9, DYNLL1, ECT2, MTERF2, PHF21A, ZDHHC7, DNAJC6, TTI1, SORBS1, CCDC77, LTBP3, ITSN1, GCC2, RIPOR3, ARMC8, BDP1, UBE3A, CCDC91, MPHOSPH8, MINDY4, KATNBL1, SH2D2A, COASY, EZH2, NCOA1, ZNF227, RWDD3, CEP43, PGBD1, CCDC66, KANSL3, MYL4, ZDHHC16, USP20, TRAPPC13, DMTF1, ZNF91, MAP3K7, LETMD1, DCAF16, MS4A4A
